Paper: PMC11936944
Gene lists read by software from the paper's tables and supplementary files (Rummagene). Names were converted to human gene symbols, whatever the organism studied; row order is not kept.

Column: fmed-12-1510431.nxml-Table_1-Gene; fmed-12-1510431.nxml-Table_2-Gene; Table_1.XLSX-Sheet1-Genes; Table_1.XLSX-Sheet1-Unnamed_10; Table_1.XLSX-Sheet1-Unnamed_15; and 2 more
Genes (5): CD38 JCHAIN TNFRSF17 TOP2A TYMS
